Paper: PMC8018003
Source: Rummagene, which extracts columns of genes from supplementary tables. Genes are given as human symbols even where the study used another organism, and not in the table's order.

Column: BPA-30-794.nxml--Unnamed_0
Caption: insoluble pellet fraction. Proteins were either detected in both the soluble and insoluble fraction (**3**)  Top 20 up‐ and downregulated proteins compared to neurologically normal controls across TREM2+ SAD, TREM2− SAD, FAD and TREM2+ controls cases. Protein ID and the fold change given. Overall top proteins from soluble or insoluble fractions. Fold changes in soluble and insoluble fractions for AD‐related proteins MAPT, APP and APOE compared to normal controlsPSMB7NEDD8WDR19SLC14A1C2CD3SHTN1PGBD5WDR47IGHA2LAMA5SCYL1MAP2K1SLC25A5PSAPNEBPARP1KRT10LAMA2CCDC30MAP1BASAP3CDH8WDFY1COX6A1SRRM2AGFG1RAB24MKRN1PXNPANK4GCH3F3AHBBFDFT1TECPR1CA1PTPRECUX2ERO1AVARS
Genes (39): ASAP3, TBC1D8B, KRT1, SYNPO, CRTC1, ASAP2, C4A, DSC1, TPM2, SCG2, SLC12A7, TAGLN, FARSA, SENP6, VGF, H1-4, ARFGEF1, OBSCN, TNRC18, DCTN2, KRT16, VPS51, ALDH3A2, KRT6A, USP4, IRF2BP2, PRIM1, COL9A2, KRT17, KSR1, MAPT, TCEAL3, APOE, KRT6C, KPNA6, IRF2BP1, COL25A1, KRT5, UBN1

Column: BPA-30-794.nxml--Unnamed_2
Genes (40): SAMD11, IFIT3, HNRNPLL, SEC14L2, PGAM5, WASL, KLC2, SNRPD1, CDC42BPG, PIP4K2A, INPP4A, SDSL, GRB2, KTI12, RHOA, DNM1L, QRICH2, APCS, GLO1, LYN, TNIK, UTP15, RELCH, STOX2, CUL5, SNRPD3, TRPM1, TTC23, NPM1, PITHD1, HNRNPM, RAP1GAP, CUX2, FUS, SETD5, TMEM43, OGDHL, ELOB, ATPAF1, PEX19

Column: BPA-30-794.nxml--Unnamed_4
Genes (40): PSMC4, CCNG1, FHAD1, ECT2, C4A, KSR1, WNK2, EPB42, ZBTB38, ANXA2, SPG7, ASNS, SQSTM1, PITPNM3, MAPT, FBF1, STXBP6, NUCKS1, C2CD3, PXN, PHF5A, H4C1, ZEB2, RBM25, TAGLN, SI, SRRM2, RIC8A, CCDC51, HNRNPUL1, APP, IFIT3, APOE, CIRBP, CPSF7, EPC2, ASAP3, GRIA2, GPATCH2, GOLGA8R

Column: BPA-30-794.nxml--Unnamed_6
Genes (39): WDR47, PSAP, CDH8, RAB24, NEB, CA1, COX6A1, PGBD5, KRT10, H3-3A, MAP2K1, PSMB7, SLC14A1, LAMA5, GC, C2CD3, WDR19, VARS1, MKRN1, SCYL1, FDFT1, PANK4, NEDD8, PXN, CCDC30, ASAP3, WDFY1, PARP1, MAP1B, SHTN1, HBB, PTPRE, AGFG1, LAMA2, ERO1A, SLC25A5, TECPR1, CUX2, SRRM2

Column: BPA-30-794-s001.xlsx-Sheet2-TREM2-_SAD
Caption: genes were significantly upregulated and 14 genes were downregulated P < 0.05 (Supporting Table **S1**)  Table S1. Significantly altered genes in TREM2− SAD, TREM2+ SAD, FAD and TREM2+ Controls when compared to neurologically normal controls. Gene ID with an expression change of P < 0.05 are listed and shown whether they are upregulated or downregulated  Click here for additional data file
Genes (122): FASLG, TLR4, BCL2L1, TRADD, CCL22, MAPK3, MAPK14, MAP3K5, C8A, APOE, IL15, HMGB1, IL22, IL3, HIF1A, IRF7, IL10, TRAF2, ABCA7, NFATC3, GFAP, MAPKAPK5, OAS2, PSENEN, MAP3K7, IFIT3, CLU, STAT3, TGFBR1, IFNG, NOX4, RIPK1, CCL7, TNF, RAC1, C6, IL22RA2, TGFB1, MAFK, PRKCA, ADAM10, IFI44, RPS6KA5, CTSD, CCL17, MKNK1, FXYD2, C3AR1, PTGDR2, MAFG, BCL6, MAPKAPK2, C5, PDGFA, SMAD7, PTGIR, GNGT1, ELK1, CXCR4, CREB1, CYSLTR2, DAXX, ROCK2, CCL23, HDAC4, CD55, CD40LG, CCL20, RAF1, TNFSF14, APH1A, MEF2A, MX1, NFE2L2, C8B, CCR3, TSPO, PTK2, MBL2, IRF5, CSF1, IL21, IL23R, IL13, P2RX7, KEAP1, IFNB1, CCL21, HMGN1, HSPB2, IL17A, BIRC2, MAP2K6, HSPB1, MAX, MAP3K1, NFKB1, STAT2, CCR7, TREM2, PTGER1, TGFB2, IRF3, MYL2, PTGS1, DDIT3, RELA, CCL11, PSEN1, CCL2, CCL8, CRP, C4A, NR3C1, GNAQ, IRF1, IL12B, TGFB3, IL9, TCF4, CCL13, AGER

Column: BPA-30-794-s001.xlsx-Sheet2-FAD
Genes (90): IFNB1, TYROBP, GNGT1, BIRC2, MYD88, MAPKAPK5, MAP3K1, IFI44, IRF1, HDAC4, MBL2, CLU, TGFB2, CCL13, MAPKAPK2, CXCR4, JUN, TGFB3, MAFF, CCL23, IL21, TLR4, STAT2, CD40, DAXX, RIPK2, RELA, PDGFA, HSPB1, SHC1, RAF1, BCL6, MASP1, GFAP, MYC, FOS, HMGB1, MAP3K7, STAT3, SMAD7, MAX, PRKCA, MAP3K5, NOX4, IRF3, CEBPB, IFNG, DDIT3, MKNK1, CYSLTR2, CD68, RAC1, C4A, PTGER1, MAPK14, CSF1, IL12A, IL13, IL22, C5, IL10, HSPB2, NFE2L2, CCL2, CD40LG, IL22RA2, CREB1, IL3, NFATC3, PTGER4, C6, C8B, CCL21, ADAM10, RHOA, IL1R1, CCR7, IL6R, TLR8, TGFB1, NFKB1, ROCK2, CXCR2, CCR3, TREM2, CCL11, CCL8, TRAF2, MEF2A, RIPK1

Column: BPA-30-794-s001.xlsx-Sheet2-TREM2_SAD
Genes (22): NFE2L2, TSPO, MEF2A, RAF1, IL18, CD55, IL1RAP, TREM2, IL2, FXYD2, TRADD, IL10, CREB1, ABCA7, P2RX7, RELA, NR3C1, MAP3K7, RPS6KA5, CXCR2, PTGS1, GRB2

Column: BPA-30-794-s001.xlsx-Sheet2-TREM2_Control
Genes (11): TREM1, MAP3K7, IFNA1, MAP2K6, RPS6KA5, IL23R, STAT1, GRB2, MASP2, IL5, TNFSF14

Column: BPA-30-794-s001.xlsx-Sheet2-Unnamed_14
Genes (14): C1QA, C1QB, PTK2, IL10, MAPK3, TLR7, FCGR1A, SNCA, IL1RN, LY96, TNFAIP3, MAPT, LTB4R, PRKCA
